Gene lists read by software from the paper's tables and supplementary files (Rummagene). Names were converted to human gene symbols, whatever the organism studied; row order is not kept.

Genes (16): GPX3, ICAM1, ADH5, CBR1, MIEF1, PECAM1, KDR, GPX4, CBR3, GPX1, DHODH, BNIP3, VDAC1, MFN1, NOS3, MAP4K4
Column: 12933_2024_2254_MOESM6_ESM.pdf-2-Name

Paper: PMC11084109
